Paper: PMC8070606
Source: Rummagene, which extracts columns of genes from supplementary tables. Genes are given as human symbols even where the study used another organism, and not in the table's order.

Column: thoraxjnl-2020-215866supp002.xlsx-Table_S2-Unnamed_15
Genes (185): FUT3, AP1G2, LYZ, IL2RA, UNC13D, GABRR1, ACOT11, SLC19A1, ANLN, LHFPL2, ADPRH, EGFL7, ERBB3, STK24, S100A9, FOLR3, CYP4F3, TOM1L1, GPR4, PTGDS, CX3CL1, SPOCK2, KDM6B, TYROBP, ACAD11, PTAFR, CDKN1C, CD244, MYO1B, TAMALIN, ABHD16B, NFE2, CRAMP1, MAP3K14, IER2, DCAF5, ITK, P2RX1, ZFHX3, ELANE, SYNPO2, ACP3, S100A8, NCF4, TBC1D10A, AVIL, PARVG, BSN, KLC1, AQP10, P2RY2, TTC38, RBFOX2, OSCAR, SPAG4, IL1R2, CDK2, HOXB2, CBFA2T3, PTPA, CD59, NR1I2, ZNF385A, CASP10, CRYBB1, AZU1, CPD, FAXDC2, FCGR3B, CSF3R, LCN2, NDUFAF2, NAV2, PRRT2, SLC67A1, NR1H3, DOK3, CLEC5A, IRF5, RETN, PPT2, KCNE1, CD72, CEP295, FGFR3, POR, ALDH3B1, SCNN1A, MPO, LRP3, TRIOBP, IL19, CD82, FCAR, UNC45A, ARID3A, SLC49A3, TNXB, PRPF19, UBASH3A, IL1B, CTSZ, MS4A6A, TBCD, FGD4, CLIC1, CORO7, SLC6A12, AMPD3, SUN1, LRRFIP1, IL27, IL21R, AGXT, KCNE3, FAR2, MS4A3, IL33R, SLPI, PROCA1, SH2B2, ADGRG3, ICAM2, MICAL1, MARCO, IFNGR2, MPZL2, PICALM, NOTCH4, NPTX1, CTNND1, TRIP6, SH3BP5, AQP9, BRCA2, IRF7, CAB39L, UGDH, SFXN5, SSH3, PRKAR1A, CAPG, KLC4, FCGRT, CLCN6, PRKCB, BRD4, CLEC12A, CKM, NAGA, PTEN, RALGDS, PLCB2, FLT1, FUT7, FXYD1, THOC6, GHDC, APC, PADI4, FERMT3, JAML, RIPOR1, SH3TC1, CTSG, SERPINA1, PCDH12, CAB39, KCNQ1, TRPM2, CEACAM6, FYB1, HSPBP1, LTBR, ATP6V1E2, SOCS2, ENTPD1, CHRNA3, CD9, CSF3, GRAP2, CSNK1E, SERPINF1, DNAH3, LCK

Column: thoraxjnl-2020-215866supp002.xlsx-Table_S3-Unnamed_2
Genes (488): NADK, MS4A3, CADPS, ADAMTS5, SH3TC2, GABRA5, DDHD2, PSTPIP1, ATG101, CXCL10, CCDC8, NKX2-5, LRCOL1, PCSK2, GRN, RHBDF2, BRD4, LXN, LY6G5C, UNC13D, LTBR, BCKDHA, RTN3, MAP6D1, CNTNAP2, HAUS6, SEC31A, ZNF687, CPNE6, BMF, PCF11, DUSP1, ALK, BNC1, CDKN2C, SLC23A1, IRF8, OR2I1, PCBP4, DENR, DSCAML1, PCCB, CSF3R, NCOR2, ESM1, AOC1, RAB3B, CSF1R, UBAC2, CMC1, CFD, PLEKHA6, CNNM4, PABPC4, SPHKAP, B4GALT2, CSF1, PPP1R1B, MMP9, FAM50B, RXRA, SIGLEC15, BRINP3, NAPA, IFI30, NT5C1A, CERCAM, HBM, CXXC5, SIPA1L1, GARNL3, GDNF, MZB1, PRXL2A, PFKFB4, SH3D19, EMILIN2, UNC79, LRRN3, TRPM2, TLCD5, IFFO1, TLX2, WDR45B, KIAA0930, TLL1, RAB42, GPR6, KIF16B, ZSCAN18, SPI1, TUBGCP6, AKT1, PACS1, DIP2B, LYPD1, ADGRL2, CUL3, IL1R2, PITPNM2, CDH5, RGS7BP, DEF8, BST1, FOXG1, ATXN7L1, HLA-DPB1, KIF1B, ITGAX, SLC19A1, ACP3, PLEKHG3, SCIMP, PODN, RNF19A, AQP1, MAN2A2, CNTN1, ELMO1, MAP3K11, TNFSF13, PAK5, OSBPL5, RNF39, AHCYL2, PPCDC, UTS2R, P2RX1, AVIL, RPS27L, USP3, SIGLEC12, ERBB3, RNH1, SNX31, PTBP3, PIANP, LMTK2, TBKBP1, MYH14, HS3ST2, PMAIP1, SH3BP2, NLRC4, MED18, SHC1, IL27, SOX14, ZBTB48, BOC, TMCC2, FES, CRYGD, CYP2J2, PGLYRP1, TOX2, TNK2, FCRL6, FUT7, PLCH2, PRTN3, GP9, IL17RE, CD58, CDH1, GRIN2C, MEST, EME2, CTNNBIP1, PTBP2, MFAP4, METTL22, KANSL1, GAS7, DRG1, NKX6-1, EPS8L3, TPPP3, PLXNB1, ALDH3B1, PER1, MGARP, VAT1, BRIP1, ZNF175, ZDHHC18, SLC6A12, GRAP2, CBR1, GASK1A, MTDH, ITGB7, LUZP2, AZU1, CLNS1A, TRIP6, BCL6, FBN2, SLC40A1, ACKR5, GRIK1, SGPP2, HOXA7, GYPC, SLC30A10, PLPP7, KIAA0586, ALG9, SEMA4A, WNT2, SULF2, MLPH, UBE2E1, PGGHG, RHOD, EHD1, LHX9, SERPINF1, DIDO1, RBFOX1, FCGRT, GALM, IL1B, YIF1A, IL40, ACRBP, HLA-DPA1, NCF4, PAM16, GPI, CDCA5, GPR83, ERG, LTBP1, SLIT2, EIF4B, MYEOV, PILRA, APOBEC3A, CX3CR1, TMBIM1, CCDC9B, YWHAZ, RNF220, NTMT1, SLC30A5, OSCP1, ASGR2, ARK2C, CRYBB1, ANKRD22, F2RL1, NIBAN1, NFIX, E2F8, CALML4, TEF, NUAK1, CTHRC1, CCDC33, GRK2, GRAMD4, SH3TC1, POM121L2, NHLRC1, TMT1B, SIL1, ALOX5AP, MICB, PTX4, CAST, CST6, INSC, PAPLN, PACSIN2, KSR1, PTCHD4, GRM7, PPP1R1A, CALCOCO1, MGRN1, CCL23, LRRC14B, KLK15, LYN, BIN2, CLXN, SLCO3A1, CFAP68, TYROBP, SMCO4, SORL1, STEAP4, CDH8, CDH7, ZNF296, HRH4, LRFN4, UPB1, DHRS7B, SLC2A9, HRH1, SCARB1, SLC11A1, GABRR1, MSX2, R3HCC1, SPRED2, DRICH1, PLCH1, B3GAT2, SLC27A6, ADGRG3, SLC49A3, OLFML2A, AMPD3, SMAD3, HSD11B1, CDK17, CCDC81, CSNK1E, PLTP, TREX1, IL19, CD36, SLC39A4, KCNIP4, AGO1, GPRC5C, TGIF1, SLPI, DNASE1L3, MCF2L, CDC42EP3, C21orf58, S100A8, GPR161, PADI4, CD177, STON2, GOLGA7, NID2, USP29, MAPK4, SOX30, EIF4G1, FGD4, NKX3-1, LTA, DCBLD1, EFR3B, ZNF432, PARVG, ME1, CEBPE, DAB1, FLYWCH1, SYNPR, H6PD, MAD2L2, ALDH1L2, HLX, MC4R, SMG6, TNF, KLF12, CIAO3, CLEC7A, BIN1, PSMD13, GJA3, VILL, GRB7, FBLN5, ADGRD1, MAP3K8, LITAF, ANTXR2, SH2D3C, FCAR, HAND1, ATP6V0A1, AMPD2, SLAMF1, TEAD4, UPP1, LRATD1, DLEU7, S100A9, GPN2, MOV10, PRR33, EID3, TSC22D4, FIBIN, ADD1, FGR, CALCA, PLA2G6, MEIS1, ERLN, PISD, REC8, CECR2, GPLD1, ALX3, ADAMTS17, EDNRA, TAMALIN, RAPSN, LDLRAD4, FCGR2A, NFE2, IQGAP3, RPS6KA1, FCHO1, SLC1A5, SLC48A1, IRF5, HK1, CDK2AP1, ENTPD1, LGALS12, MSRB3, IKZF4, MOGS, THBS1, IL16, BOLL, VOPP1, FDXACB1, SEC61A2, SLC16A3, PHYHIPL, NYNRIN, SCARF1, CTSG, TRPC4, PNPLA2, FURIN, PGF, CRABP1, SERPINA1, ADGRG1, ABCA2, GATM, CAPG, PRAM1, PARVB, DENND3, KIAA0319L, CBFA2T3, SERINC5, CYB561, KIAA0513, LAIR2, WDFY4, EDN3, DLGAP5, SBNO2, CLDN15, RNF212, PILRB, TRIM27, LCN2, UNC5D, FERMT3, DNAH9, CTSZ, ZNF649, NPAS1, SLC9A1, RETN, C5AR2, HMGN2, VSX2, JAML, ENTREP3, PHF19, TNFSF4, ELANE, ACOT11, JPH4, LRP3, SLC16A11, NPY1R, PRDM8, ANKRD53

Column: thoraxjnl-2020-215866supp002.xlsx-Table_S5-Unnamed_15
Genes (564): AACS, RPS6KA1, P2RY6, ZNF169, VARS2, MAN1C1, ARMH3, NTAQ1, STEAP4, NADSYN1, INPP5A, ZNF77, PCSK1, PDCD7, TCN1, POLR2G, LCE1A, GRTP1, ATG2A, PCSK6, MS4A15, PSMD14, PRTG, DPEP2NB, FITM1, MED13L, KLRG1, THAP4, ACOXL, GFM1, CCDC57, ZNHIT3, RIPOR3, PALB2, SNAI3, MARK3, BNIPL, RNF187, KDM1B, FXN, SNX29, SAE1, BICC1, MX1, SLC5A11, NAV1, P4HTM, FBN3, ARSG, PKN1, LTBP1, SLC25A21, SHC1, TBC1D16, HLCS, CACNB2, ACBD6, CTDNEP1, MFAP2, PACS1, PACSIN1, UNKL, MGAT1, UBE2J2, DMBX1, DGKD, GPRC5C, PRMT3, EXPH5, KIR2DL3, GARS1, MTG1, TMC5, MRPL16, FMN2, AKAP12, ABCG2, BNIP2, EPB41L1, MGAT3, LRRIQ4, SORCS2, SBNO2, MTHFD1L, BPIFA1, RPL27A, CLIP2, GPR132, CD22, TICAM1, SLC23A1, THEM4, GNG7, RAB42, WRAP53, NCEH1, SNF8, TTC27, MYO6, SLC19A3, MROH7, TTC39C, TANGO6, CAPN5, SYCP1, CD276, HTR1D, ZNF30, EIF2AK1, ECSCR, C1orf159, SLC28A2, KIAA1217, DNAAF4, SIGLEC11, TRAF3, SMYD3, SRSF10, LSM5, MS4A2, CFAP92, RAD9A, SETD2, RAB25, EDNRB, FYN, LRRC15, PLET1, EEIG1, RORA, LAMC1, OR6K6, DRG2, ARMC7, ISM2, VMP1, MOB2, ARHGEF12, CERK, LRRC66, ARHGEF17, CUX1, PROSER2, NFIX, CACNG8, FGFR1, SLC38A12, NOB1, MADCAM1, UBE3C, SFMBT2, CDC25A, CELF2, CES3, DET1, GALNT17, BEST1, SPMIP7, SCARB1, HOMER3, PPP6R1, IQCH, DIP2C, PTPRS, KREMEN1, AGAP1, MTMR4, SCARB2, ARGLU1, CLOCK, ICOS, CLCNKB, SH2B3, CAMTA1, DUSP26, PKN2, TRAPPC9, SMARCA4, MAEA, CTRC, TMED3, CLUH, UBA2, RCAN3, SEPTIN9, CCDC40, TPM3, EIF5B, PUS1, MCPH1, NLRP10, PRR5, SLC5A5, LRP5, FGD3, ACCS, EPN2, NEBL, ARHGEF33, SCIMP, RALB, WDR4, COL23A1, EVA1C, TXLNB, PCBP3, NPS, CNNM1, ANKRD11, NUS1, CCDC102A, BANF2, TOP1MT, DGCR2, ZDHHC19, NSD2, CCDC136, KDM2B, COL5A1, PTER, CCDC90B, EBI3, GPATCH2L, SPDYE6, MROH8, ANKDD1A, PLCG2, AKT2, RNF7, FLNB, CERS5, TSPAN4, CAVIN1, WNK2, ZDHHC7, PECAM1, SEMA6A, ARIH1, NMNAT2, IFT22, GBA1, CECR2, MAP1LC3A, KLC2, CELSR1, SHANK2, PRKCA, AGPAT3, CRADD, TPST1, ITGAL, NAALADL2, SLC6A6, P2RX6, TMEM38A, RFX1, RGL3, CDH4, NSFL1C, SGMS1, KCNQ1, TFR2, NACC1, HTR3B, CREB3L3, ORAI2, NCK2, RDH12, MCF2L, KCNK13, TOLLIP, APBB2, PC, GAK, HCRTR2, LCP1, TBC1D20, CPN1, SPG21, MUC21, KPNB1, FAM219A, RPTOR, PPP2R2C, QTGAL, YPEL1, ODF2, PRR14, SLX9, IMMT, WNK1, CAPZB, TJP3, SPATA21, KANK2, SNTA1, PRPF8, EVPL, LTAP1, TOP3B, ZNF341, FOXP1, CBS, LDLRAD2, UQCC1, TMEM248, TOM1, PPP1R14C, CCR3, STRN4, TRAF7, SLC6A9, PHF7, TMEM89, NOTCH3, ACAD10, SLN, ZNF787, GPR68, EVI5, SMOC2, SPNS3, RAB18, UBE2D3, WDR81, BAZ1A, TBC1D24, CACNA1I, VPS52, PDE7B, HPCAL1, BEST4, RECQL5, CLEC1A, RNASEL, ADARB2, FSTL4, NAP1L1, MYG1, TSPAN9, PNPLA7, ARAP3, TVP23A, EPS8L1, FAM177A1, LSS, LRRC4B, SLC26A5, NPAS1, MYO1D, LARP1B, NMT2, HSPG2, RPL41, PPP2R5D, MMP24, CDC42EP5, PLEKHA1, CALML6, CEP131, GNG2, FRMD4B, CYP24A1, KCNH6, STK32C, CCL13, SNX18, APP, PTPRE, PRAME, AMD1, FBXO31, KLHL5, ZNF696, NOX4, MYO15A, C5orf47, KRTAP15-1, ZNF10, ERICH1, MINK1, STAG1, NOTCH4, ERCC3, LIN7B, RGS20, PDCD4, LTA4H, PRKAR1B, INSL5, ZNF236, DUSP11, ASB18, R3HDML, SKI, SFSWAP, TMEM52B, ABHD12, VIL1, CRTC1, ABR, MAD1L1, AXIN1, AP1S3, MAGI2, ECE1, HLA-DRB5, PKNOX1, OR51A7, ABCD4, DLGAP1, DYNC2I1, CEP104, RNF125, SAV1, NCOR2, FABP6, CDH13, NKAPD1, TGFBI, FAM107A, DNAH17, BIN2, RPS3A, ERGIC1, DEPTOR, FAHD2A, PRKCZ, FBXL18, METTL9, RFC2, TRIM29, TM2D3, MRPL4, CRCP, WNK4, CLTCL1, RCVRN, CORO1C, PLEC, SERPING1, MKLN1, MIA2, ST6GALNAC6, ITSN1, MAPT, CLTC, SHTN1, ANKRD27, LAMC3, DNMT3A, CNNM3, SLAMF9, SLC23A3, CCDC124, RNF214, ZYG11B, MAP3K12, PPM1E, IPO5, ZNF423, TRIP6, LARP4B, KRI1, KCNK4, ALPP, HAUS5, RUVBL1, XPO6, POU2F1, PFKFB3, SNAPC3, ANKRD13D, ATP6V0A2, PRKAG2, ADAMTS6, NUP210L, SDF4, NPM2, MANSC4, ACAA1, SLC23A2, MBD2, ATP1B3, GTF2H4, CLCN6, NEIL1, RASA2, BIRC5, TMCO4, HIP1, VPS33A, JPT1, TGM6, NXN, ZNF316, USP10, RAB10, FBLN1, TRPM6, BDH1, RNF216, FBXO45, ABCB8, DEDD2, DIDO1, ATP2C2, JHY, SPATA13, SLC68A1, AFF4, AKTIP, CHD9, GCC2, ASS1, RNGTT, PNN, UQCRHL, EVPLL, KRTAP19-5, SRD5A3, KLHDC2, CYP4X1, CACNG1, AHCYL2, ZNF138, TIAL1, AIG1, FBXO36, COL26A1, GLT1D1, AMHR2, MAP6, GRIN2D, DCPS, METTL16, LOXL2, PHTF1, HAPLN2, ZBED4, PAQR8, PPL, UST, LLGL2, FAM53C, REV3L, ARID1B, PRR3, AFAP1, DOCK3, ASAP1, DENND1A, ANO1, ZNF577, EPB41L2, STK24, PLCB4, TBC1D13, ADCK2, PI16, FOXK2, ARHGAP23, WDFY4, SMAD2

Column: thoraxjnl-2020-215866supp002.xlsx-Table_S5-Unnamed_17
Genes (155): PLET1, ALPP, PACSIN1, TRAPPC9, MGAT3, SLAMF9, MRPS18C, SLC23A3, FGD3, RPL41, TMEM91, MS4A2, SLC5A5, CPN1, HOMER3, EPB41L1, SPATA21, PDCD7, SLC19A3, P2RY6, CALML6, AHCYL2, CCDC90B, HAUS5, UQCRHL, BUB1B-PAK6, ZNF138, KIR2DL3, ODF2, EPS8L1, MTG1, SLC23A2, RNASEL, MX1, TMEM52B, TMED3, LCE1A, CHD9, SCP2D1, DRG2, USP10, OR51A7, DMBX1, FBLN1, SAE1, CRCP, TBC1D13, HTR1D, ANKRD61, MGAT4B, ARHGEF33, BPIFA1, SORCS2, DNMT3A, LRRC66, CYP24A1, PIGG, CREB3L3, FYN, GBA1, SNAPC3, RCVRN, ZYG11B, LIN7B, SPDYE6, ST6GALNAC6, SRD5A3, IPO5, ZNF341, CLEC1A, CLCNKB, AMHR2, NCK2, LDLRAD2, RPL27A, FAM177A1, C5orf47, IFT22, TCN1, RAB42, MAP1LC3A, UBE2D3, MFAP2, CACNA1I, LRRIQ4, LRRC15, RAD9A, EDNRB, CLUH, BIVM-ERCC5, HAPLN2, TMEM89, NPS, GTF2H4, ZDHHC19, UCN, NPM2, TPM3, NLRP10, PLCB4, GPATCH2L, ZNF169, KRTAP19-5, NEIL1, KCNH6, UBA2, HTR3B, CCL13, AGPAT3, PLEKHA1, TTC19, PCBP3, CCDC124, SMYD4, DPEP2NB, KLC2, CNNM1, IFRD2, GARS1, CD22, SPG21, SS18L2, KRTAP15-1, GARIN6, SYCP1, OR6K6, CEP295NL, PRTG, ACCS, SLN, INSL5, EIF2AK1, SBNO2, FITM1, ABCD4, HLA-DRB5, EEIG1, RASA2, NUP98, ZNF316, CECR2, DUSP11, MRPL16, ECSCR, BEST4, JHY, SNTA1, GNGT2, PECAM1, CYP4X1, COX15, FBXL18, NSD2, TMEM248, RNF125

Column: thoraxjnl-2020-215866supp002.xlsx-Table_S5-Unnamed_18
Genes (103): EPB41L2, APBB2, RALB, DET1, HPCAL1, GNG7, FGFR1, CCDC124, MGAT3, ITSN1, PPP2R5D, REV3L, FAM177A1, MGAT1, CCDC57, CLOCK, KLHL5, DLGAP1, KCTD14, PTPRE, PC, SHTN1, ZNF577, LARP4B, NOX4, TOM1, SEPTIN9, SLC6A9, WDR4, CD276, PRR5, PAQR8, SPATA13, NCEH1, SLC6A6, SEC22C, AMD1, ZBED4, WDR81, BORCS8-MEF2B, TMEM52B, CES3, MAP3K12, ANKRD11, GBA1, FAHD2A, EPN2, RNGTT, NACC1, TRAF3, SQSTM1, NSD2, AGPAT3, TMC5, AFF4, PGAP2, ZNF721, FGD3, SMARCA4, SMAD2, BDH1, UBE2D3, TBC1D24, XPO6, RCAN3, BIN2, SLC19A3, RFC2, CDC42EP5, ORAI2, P2RY6, TICAM1, EPB41L1, YPEL1, TSPAN9, PI16, PTER, PSMD14, SLC5A11, IQCH, GPR68, ST6GALNAC6, ZNF787, FYN, ZNF10, ABCG2, PRKCZ, C1orf159, BIVM, SGMS1, PLCB4, CECR2, KPNB1, FOXP1, SLC26A5, NTAQ1, NCK2, PLEKHA1, RDH12, TTC27, EVPLL, GNG2, CCR3

Column: thoraxjnl-2020-215866supp002.xlsx-Table_S5-Unnamed_19
Genes (385): LARP1B, RECQL5, RORA, PHF7, MUC21, CELF2, CTRC, TOLLIP, EIF2AK1, ANKS1B, SAV1, RFC2, TRIM29, COL5A1, CDC25A, ACAA1, ZDHHC7, ARHGEF12, LLGL2, CLTCL1, RPS3A, ANKDD1A, DNAH17, TSPAN4, EXPH5, PPM1E, PNN, TBC1D16, KREMEN1, WNK4, SHC1, WRAP53, RPTOR, UBE3C, LTAP1, LSS, AKAP12, PRR14, ERCC3, VMP1, FAM219A, MYO6, NOTCH4, FBXO31, NOB1, SEPTIN9, ITGAL, WDFY4, MIA2, SLC38A12, AHCYL2, SNAI3, STRN4, MAP1LC3A, MAEA, SDF4, PPP2R5D, PRAME, LRRC4B, ARAP3, KLHDC2, TMEM38A, ACBD6, KDM2B, TXLNB, SFSWAP, SEMA6A, PROSER2, B9D2, TIAL1, SMOC2, CEP131, ZSWIM7, PRKAR1B, WNK2, PKN2, RIPOR3, RGL3, TGM6, BICC1, CLTC, NOTCH3, GAK, CES3, MMP24, SKI, MAPT, VIL1, PUS1, MAGI2, RPS6KA1, NAP1L1, DOCK3, PACS1, SHANK2, ANO1, SLX9, CELSR1, ADARB2, HELQ, ARHGAP23, RAB25, STK24, RNF7, KCNQ1, FABP6, GLT1D1, METTL16, PCSK1, ADCK2, RFX1, GPRC5C, MRPL4, ASS1, KIAA1217, ZNF236, FGFR1, CAVIN1, DGCR2, DEDD2, DCPS, TJP3, TOP1MT, ARMH3, SETD2, NSFL1C, QTGAL, ZNF77, COL23A1, PLCG2, CCDC136, DEPTOR, MAD1L1, DGKD, MCPH1, PRMT3, PDCD4, TPST1, ZNF423, CACNB2, RGS20, COL26A1, SLC68A1, ATG2A, UQCC1, NUP210L, KCNK13, TM2D3, MAN1C1, TRAF7, MAP6, CDH13, IMMT, FOXK2, AKTIP, TRPM6, GRTP1, CCDC40, CERS5, MED13L, TFR2, ABHD12, PDE7B, EIF5B, R3HDML, UBE2D3, DNMT3A, CUX1, BUB1B, SNX29, NCOR2, FRMD4B, CLCNKB, SCARB1, ZNF30, SLC28A2, KRI1, PKN1, AGAP1, ASAP1, DIP2C, NKAPD1, THAP4, LAMC1, PPP2R2C, SH2B3, MCF2L, FBXO45, RAB18, ATP2C2, POLR2G, NFIX, MTMR4, SRSF10, CFAP92, GCC2, CLIP2, FAM53C, MBD2, PPP6R1, PGAP2, MS4A15, EVA1C, MKLN1, PRKCA, DLGAP1, WNK1, SNX18, BIN2, STAG1, LTA4H, PRPF8, SNF8, CCDC57, NAALADL2, LTBP1, TIMP2, ARMC7, AKT2, MPV17, TPM3, SMYD3, SRR, VARS2, MARK3, ERICH1, MANSC4, NXN, UBE2J2, TOM1, CAPZB, CTDNEP1, JPT1, NEBL, ARIH1, DYNC2I1, AACS, APP, ACAD10, SERPING1, RNF216, GFM1, PRR3, HLCS, P4HTM, P2RX6, RPA1, KPNB1, SFMBT2, ECE1, PFKFB3, KLRG1, NTAQ1, ABR, FAM107A, BNIPL, NPAS1, TMCO4, CAPN5, PPL, IQCH, INPP5A, PNPLA7, LSM5, CUTC, XPO6, ADAMTS6, UNKL, CEP104, NAV1, BEST1, MADCAM1, EVI5, PLEC, CLCN6, CORO1C, LAMC3, BNIP2, MYO1D, LCP1, MROH7, ATP1B3, NADSYN1, WDR81, GRIN2D, TTC39C, TTC27, RNF187, DUSP26, ICOS, GALNT17, PALB2, PKNOX1, TANGO6, PRKCZ, ARSG, AFAP1, TRIP6, CRTC1, PHTF1, THEM4, TBC1D20, EBI3, SLC25A21, FLNB, DENND1A, ISM2, LRP5, PRR5, NMNAT2, CCDC102A, TOP3B, NMT2, DIDO1, SPNS3, TVP23A, LOXL2, BANF2, TGFBI, PPP1R14C, ARID1B, POU2F1, AIG1, MINK1, STK32C, NCEH1, MOB2, ABI3, SCARB2, METTL9, NUS1, PRKAG2, ARHGEF17, SPATA13, HCRTR2, ANKRD27, CERK, MYO15A, FBN3, PTPRS, ARGLU1, CACNG8, BAZ1A, WDR4, VPS52, UST, MROH8, CBS, ABCB8, VPS33A, ZNF696, HSPG2, EVPL, BIRC5, CRADD, RNGTT, SPMIP7, CDH4, KCNK4, FMN2, PCSK6, HIP1, CNNM3, AXIN1, ACOXL, CACNG1, FSTL4, ANKRD13D, ASB18, DNAAF4, CAMTA1, HYAL3, ERGIC1, KANK2, ATP6V0A2, AP1S3, RNF214, MTHFD1L, SCIMP, MYG1, FBXO36, ZNHIT3, KDM1B, FXN, RAB10

Column: thoraxjnl-2020-215866supp002.xlsx-Table_S5-Unnamed_20
Genes (11): GPR132, REV3L, STEAP4, TSR1, FAM177A1, SRSF10, EBI3, PLEKHA1, SIGLEC11, CES3, RUVBL1

Column: thoraxjnl-2020-215866supp002.xlsx-Table_S5-Unnamed_21
Genes (10): EBI3, NDUFC2-KCTD14, SRSF10, RUVBL1, BORCS8, SIGLEC11, GPR132, STEAP4, TSR1, SLC23A1
